Paper: PMC6303314
Gene lists read by software from the paper's tables and supplementary files (Rummagene). Names were converted to human gene symbols, whatever the organism studied; row order is not kept.

Column: 41467_2018_7578_MOESM2_ESM.xlsx-Sheet1-Unnamed_1
Caption: Initially, DNA from **1**  Supplementary Data 1
Genes (132): MEX3D, RBM39, ESYT1, DNAJC27, NAT9, LARP1, TRIM13, ZNF549, SLC48A1, ACTB, LYPD4, NCR3, DSP, ETAA1, TNS3, SLC6A16, NR2E1, BLM, AKNAD1, RYR1, SMARCD1, XPR1, LEMD3, COL11A1, MED17, CCP110, FOXO1, LUC7L2, ZNF598, IL4R, LZTR1, SEMA6B, MYCBPAP, DNAH17, BMP7, EGF, CCNDBP1, LBX2, PDK4, MZF1, MCTP1, BCOR, ACOT11, ABCA5, TTN, CHD9, MT-CO1, POPDC1, LIG1, THEMIS, TNRC6B, AFAP1L2, PPP1R13B, TM2D2, GABPA, COL4A6, WIPI2, CDK18, PLEC, KLF17, CNOT1, MED12, EP300, WDR35, FAF1, SRCAP, MACIR, USP29, SRCIN1, SPTB, RAD18, ITIH5, SLITRK4, LACC1, DPF3, AMBN, CTTNBP2, NAALADL1, LRP1B, EFHC1, BICD2, SLC44A2, PIK3CG, ARPP21, TSLIG3C, MECOM, LRTM2, CFAP43, DBN1, SLC27A6, ADAMTS14, ATG9B, OR4P4, DEFB113, ITPRIPL1, MUC5B, MRGPRG, LRRC30, NUTM1, BLTP1, A2M, SMC1A, FSIP2, GABRA6, MT-ND5, ATP6V1B2, KRTAP26-1, SLC27A5, RTF1, DYNLT4, KRTAP4-7, B4GALT5, MT-ND2, DAXX, TSBP1, THOC5, PTPN9, KSR1, SGCE, GCNA, DALRD3, CBX2, MTHFSD, RAX, IFNAR1, IGDCC3, SLC4A10, BCLAF1, SIGLEC10, MAP1B, C22orf23, OR5AC2
